Paper: PMC5581404
Gene lists read by software from the paper's tables and supplementary files (Rummagene). Names were converted to human gene symbols, whatever the organism studied; row order is not kept.

Column: v1.xml-Table_4-Gene_Symbol
Genes (6): AURKC, BCL11A, CPSF2, LARS1, TFDP1, TRNT1

Column: v1.xml-Table_6-Genes
Genes (6): BCL2, EPRS1, LARS2, SDHC, SLC25A1, WARS2
